Paper: PMC4169445
Source: Rummagene, which extracts columns of genes from supplementary tables. Genes are given as human symbols even where the study used another organism, and not in the table's order.

Column: pone.0107941.pdf-4-Upstream_Regulator
Genes (19): ACSL5, ADCYAP1, AIRE, BAK1, CCND1, CLOCK, ETS1, ETV4, H1-1, H1-6, IDH1, KCNIP3, NCF4, SDC1, SIRT1, STAT5B, TFEB, TMBIM6, XBP1
